Paper: PMC9659968
Gene lists read by software from the paper's tables and supplementary files (Rummagene). Names were converted to human gene symbols, whatever the organism studied; row order is not kept.

Column: Table_3.XLSX-Transcription_factors-Unnamed_1
Caption: ENCODE database. The list of transcription factors and Venn diagram analysis are provided in **Supplementary Table S3**  Click here for additional data file
Genes (142): SAP30, GATAD1, ID3, SP1, MYC, DMAP1, ZNF501, SP2, ZNF121, ZFP2, EED, ZNF580, KLF16, EHMT2, NRF1, NCOR1, RXRB, SMAD4, EGR1, THRB, MAZ, SMARCA5, NFRKB, ZNF610, ZBTB11, GLIS2, ESRRA, ATF3, CTCF, KLF8, RARA, NFIL3, SMAD5, ZNF2, CHD1, CBFB, ETV4, PRDM1, NFIA, RNF2, ZNF101, ZNF341, NR2F1, SMC3, SUZ12, HDAC1, L3MBTL2, ZNF202, SSRP1, USF2, RERE, ZNF423, SMARCA4, MXD3, FOSL2, WT1, TFE3, ZNF382, ZNF24, ZNF366, TBX21, ELF1, TAF7, GATA1, SOX13, KLF7, BCOR, TARDBP, CEBPG, PBX2, SIN3A, ZBTB33, SREBF2, ZNF7, SCRT2, ZNF335, ZNF584, ADNP, GATA3, ZNF324, IRF1, MLLT1, KLF4, YY1, CREB1, GTF2E2, MBD1, EZH2, MLX, MEF2D, PRDM10, WRNIP1, TRIM28, MYNN, RFX1, ZNF76, SP3, GATA2, HDGF, TSHZ1, NR2F6, ZNF71, TEAD3, ZNF263, BCL11B, TGIF2, ATF1, ZNF558, ATF2, GMEB2, POLR2A, ZNF644, IKZF1, EGR2, ARID4B, SOX5, MXD4, RFX3, ZFX, ZBTB7A, ZBTB26, KLF9, BCL11A, RFXANK, ELF3, TFDP1, CREB3L1, HIC1, SP7, REST, HBP1, GTF2F1, GLIS1, INSM2, HDAC6, PPARG, ZFP37, ELK1, ZNF639, CREM, ZFP64, KLF1

Column: Table_3.XLSX-Transcription_factors-Unnamed_6
Caption: ENCODE database. The list of transcription factors and Venn diagram analysis are provided in **Supplementary Table S3**  Click here for additional data file
Genes (188): STAT1, GATA2, CHD1, ATF2, GLIS2, GTF2A2, TFE3, NFYC, REST, PBX2, MXD4, SOX5, KLF1, ZNF76, RCOR2, SP7, ZNF335, MXD3, ZNF71, NFIL3, ZNF202, YY1, HCFC1, KLF11, ZNF366, RAD51, EZH2, ARNT, BCL11A, SP3, RFX1, WRNIP1, KLF16, KDM5A, ZNF644, MLLT1, ZNF558, ZFP64, RNF2, ETV4, KLF9, HBP1, HDAC6, DPF2, RARA, ZNF143, PRDM1, GTF2E2, HMG20A, ZNF324, CCNT2, THRB, RAD21, STAT3, NR4A1, ELF3, MYC, ZNF623, ZBTB7A, ELF1, IKZF1, SOX13, ZNF501, JUNB, EGR2, MBD1, NR2F1, MIXL1, ZNF341, MLX, KLF4, SMAD4, SETDB1, ETV1, FOXA3, ZBTB26, SMARCA5, L3MBTL2, ZNF146, KLF8, KLF7, NR2F6, ZBTB33, ELK1, NCOR1, NFRKB, NR2C2, BCL11B, TRIM22, NFIC, ZBTB40, TAF7, MAZ, SUPT5H, ZNF639, WT1, HDGF, RXRB, HDAC1, EBF1, ZNF610, TEAD1, NFIA, ZNF394, ZHX2, TARDBP, ZNF512, SCRT1, ZNF207, EHMT2, ZNF584, CREB1, ZNF18, HMGN3, ESRRA, ZNF16, CREB3L1, KDM1A, HIC1, TFDP1, ZNF121, MCM3, POLR2A, ZNF101, SMARCE1, SPI1, MYNN, ZFX, TGIF2, INSM2, GATA1, MTA2, SP1, ZNF24, POLR2H, ZNF423, ARID4B, GATAD2A, ZFP2, SCRT2, MXI1, CBFB, BHLHE40, ZNF263, CTCF, ID3, SUZ12, PPARG, ZNF580, ZNF83, USF2, GATAD1, ZEB1, GLI4, PRDM10, GMEB2, ZNF382, YBX1, SREBF2, SMAD5, MYBL2, SAP30, IRF1, ZNF2, ZNF589, TRIM24, ZBTB1, SP2, FOSL2, NRF1, E2F4, BCOR, CDC5L, EED, DIDO1, ADNP, GATA4, SSRP1, TEAD3, GABPA, ATF1, ZFP37, EGR1, HMG20B, ZBTB11, CREB3, SIN3A, GLIS1

Column: Table_3.XLSX-Transcription_factors-Unnamed_11
Caption: ENCODE database. The list of transcription factors and Venn diagram analysis are provided in **Supplementary Table S3**  Click here for additional data file
Genes (109): NFYC, BCL11B, GATAD1, EHMT2, ZNF341, RARA, ZFP37, NR2F6, ZNF76, ADNP, ZNF324, ZEB1, BHLHE40, KLF16, ZNF610, ZHX2, POLR2A, DMAP1, YY1, ARID4B, ZFX, ZHX1, SP1, SP2, EZH2, SOX5, ZNF501, SMAD4, HBP1, NR2F1, MLLT1, ID3, ZBTB26, ELF1, BCOR, JUNB, GATAD2A, HIC1, THRB, KLF1, TGIF2, ZNF366, RFX1, SMARCE1, ZNF639, MXD3, WT1, CREB1, KDM5A, ATF1, THAP1, ETS1, TFE3, CCNT2, ZNF71, MBD1, RAD21, MXD4, KLF9, SCRT2, ZNF623, KLF7, ELK1, KLF8, ESRRA, PRDM10, NFIA, NFRKB, ZBTB11, RFX3, ZNF263, NR4A1, ZNF2, NCOR1, ZNF580, ZNF7, SMARCA5, ZBTB7A, EGR1, SP3, GLIS1, PBX2, GATA4, ZNF423, ETV4, HDAC6, SOX13, TFDP1, KLF4, HDGF, ZBTB33, DPF2, L3MBTL2, SP7, SUZ12, YBX1, ELF3, IKZF1, GLIS2, FOSL2, ZFP64, MAZ, SAP30, RXRB, REST, GATA2, PPARG, BCL11A, EGR2

Column: Table_3.XLSX-Transcription_factors-Unnamed_16
Caption: ENCODE database. The list of transcription factors and Venn diagram analysis are provided in **Supplementary Table S3**  Click here for additional data file
Genes (150): HMBOX1, ID3, SMARCA5, ETS1, POLR2H, GLIS1, WRNIP1, L3MBTL2, FOXA3, IKZF1, MXD4, GMEB2, NRF1, NR2C2, HIC1, HDAC1, TFDP1, SIN3B, ZFP64, ZNF121, ZNF366, TCF7, EZH2, MAZ, SOX13, DPF2, SP1, CREB3L1, CDC5L, RCOR2, CHD1, NCOR1, SUZ12, CCNT2, ATF3, THRB, TFAP4, ZBTB7A, HDGF, ZNF175, TEAD3, ZBTB26, ADNP, KLF7, GLIS2, PPARG, ZBTB11, IRF1, GTF2F1, ZFX, RAD21, SAP30, ARID4B, GFI1B, CBFB, GATAD1, ZFP2, GATAD2A, BCL11A, RFXANK, KLF4, SETDB1, RNF2, ZNF18, ZNF197, PRDM2, GATA2, THAP1, ESRRA, SP3, ZNF644, NFE2L1, SIN3A, SMAD5, YY1, SCRT1, ZNF394, EBF1, EED, MXD3, ELK1, ZNF2, PRDM10, MLLT1, EHMT2, ZNF501, CEBPA, ZNF589, ZNF324, FOXJ2, NR2F1, ELF1, SOX5, ZEB1, SP2, ZNF76, ATF4, SSRP1, HHEX, REST, ZNF71, GLI4, ZNF584, KDM1A, JUNB, EGR1, KLF16, NFRKB, ZHX2, ZNF384, SMAD4, ZNF580, POLR2A, WT1, HMGN3, ZNF341, ZNF423, PRDM1, ATF1, HMG20B, BCOR, TARDBP, ZFP37, KLF9, NFYC, NFIA, INSM2, NR4A1, ZNF639, CTCF, ZNF24, ZNF558, ZNF512, ZBTB33, ETV4, KLF8, BCL6, MBD1, ZNF263, TRIM28, BCL11B, MYNN, DMAP1, KLF1, TBX21, IRF2, KLF11, TGIF2, HBP1, ZNF610

Column: Table_3.XLSX-VennDiagram-Unnamed_2
Caption: ENCODE database. The list of transcription factors and Venn diagram analysis are provided in **Supplementary Table S3**  Click here for additional data file
Genes (223): SCRT1, GABPA, KLF4, TFE3, ELF3, NR2F1, PBX2, ZFP2, ZNF644, SCRT2, HMBOX1, EBF1, CBFB, CDC5L, KLF9, ADNP, ESRRA, SPI1, ZNF175, SIN3B, STAT1, MYC, SOX13, GATA1, ZNF146, MTA2, NFIA, ZNF558, ZFP37, RFX3, GTF2E2, ZNF335, KDM5A, BCOR, WRNIP1, SP1, EED, HMG20A, NRF1, SSRP1, MAZ, CCNT2, ZBTB7A, ZNF512, TEAD1, KLF16, KDM1A, MIXL1, GLIS1, ZNF143, CREM, EHMT2, REST, CREB3L1, GATAD2A, SOX5, TCF7, ELF1, ATF3, MYNN, ETS1, KLF7, THAP1, TFAP4, ETV4, MYBL2, E2F4, ARNT, IKZF1, SETDB1, PRDM1, TSHZ1, SP2, ZNF623, ZNF394, MXD3, ARID4B, NFIL3, CTCF, NR2F6, TRIM28, HBP1, ZNF7, MLX, ZNF76, ZNF341, ZNF382, SMAD4, GLI4, MLLT1, ZNF589, MXD4, SP3, GTF2A2, HDAC1, HHEX, MCM3, WT1, RAD21, ZNF207, IRF2, RERE, CEBPA, ZHX2, FOXJ2, CEBPG, ETV1, SREBF2, BHLHE40, USF2, KLF1, RFX1, TARDBP, PPARG, ZNF197, NR4A1, FOSL2, RNF2, EGR1, SMC3, EZH2, SUPT5H, GATA2, PRDM2, ZBTB11, TRIM24, SIN3A, RAD51, RXRB, ZNF121, ZNF580, ZNF639, HDGF, NFE2L1, ATF4, ZNF24, ZNF366, ZNF423, DIDO1, GLIS2, ZEB1, ZNF83, POLR2H, ZFX, KLF8, GFI1B, SP7, TRIM22, SMAD5, PRDM10, ZNF202, GTF2F1, DPF2, HCFC1, HMG20B, BCL11B, DMAP1, MXI1, RCOR2, ZNF501, BCL11A, CREB1, NFIC, HMGN3, RARA, TFDP1, ZNF584, NCOR1, SUZ12, YY1, ATF2, ZNF324, CREB3, FOXA3, NFRKB, SAP30, GMEB2, ATF1, SMARCA4, IRF1, MEF2D, YBX1, RFXANK, CHD1, TGIF2, ZNF18, TAF7, ZNF101, POLR2A, GATA4, TEAD3, JUNB, BCL6, THRB, INSM2, NFYC, ZBTB1, ZNF71, TBX21, GATAD1, SMARCA5, ZFP64, ZNF16, ZBTB33, ZNF610, ZNF263, GATA3, MBD1, HDAC6, L3MBTL2, EGR2, ID3, ZBTB26, ZNF384, SMARCE1, HIC1, NR2C2, ZHX1, ELK1, STAT3, ZBTB40, ZNF2, KLF11

Column: Table_2.XLSX-Sheet1-Unnamed_2
Caption: genes were 44, 131, 29, and 69 for F-AD, F-asymAD, M-AD, and M-asymAD, respectively (**Supplementary Table S2**)  Click here for additional data file
Genes (334): GP1BB, DUSP1, RELL1, ADGRE3, ARHGAP23, CLTB, SASS6, KCNT1, MPZL2, TP53INP2, TMCC2, DAP3, KATNA1, BUB1B-PAK6, PTPRC, RASGRF1, EEF1A2, MIS18A, TMEM100, TNFRSF21, CHD4, FRZB, TUBB4A, JPH4, RAB3A, GZMA, CFAP53, PTPRR, ACSM5, CNTN2, DHRS2, ATP11C, PSG3, COMP, GABRB2, SLC4A8, GABRA1, SANBR, IRGQ, NRXN1, GPRC5C, PLA1A, FYN, DNAH11, RHOT2, SNX29, CDC42EP4, ATOSA, RCVRN, C11orf86, KRTAP5-5, MRGPRE, PKP4, CADPS2, ZNF521, FAM234B, KCNIP3, TEX9, CBARP, DEAF1, IQSEC3, GARNL3, MSRB3, ZDHHC22, TNFRSF25, EVL, KCNC1, FFAR2, ADAM19, CRYBG2, KIF5A, RPGR, MYO5C, CES4A, STMN2, MYBBP1A, CCDC144A, ASPHD1, ITGB4, MEGF11, MAPK8IP3, SOX3, GRK4, TFPT, FAF1, KCNIP1, NHLRC2, PLA2R1, LMTK3, RIMS1, CELF4, AMER3, ULBP1, AP1G1, LEPR, AP1B1, UNC5A, PSG1, CADM2, TH, CAMKK2, PDZD4, STMN4, PRKCZ, STX1B, PLCXD1, KIF1A, TAGLN3, MYO1C, CPVL, EFHD2, CPLX1, NUAK1, AKT3, TMCO5A, UNC13C, KIAA0513, H2BC5, KIFC2, CDYL2, NCAPH, LCAT, TLE5, TSR2, ABCC8, TNR, RPL32, DCTN1, SLC22A13, NEK3, GBP5, KRT17, SLC6A7, ENO2, TUBG2, ATOH8, PGR, JPH3, PPCDC, BMPER, ITPRIP, SSBP3, PSG11, ADGRL1, SEC31B, APBA2, OR2A7, KCNJ9, RIT2, SRGN, GABRD, MAFG, SEPTIN4, ELMO1, CA11, KRI1, ATP9B, SPIDR, LOC107987545, OR2A4, IFI6, CAMK2N2, DSCAM, SEPTIN5, CNNM2, GPR158, TMEM145, SYNGR1, AIF1L, TUBA1C, RPH3A, COL9A1, STK32B, IPO8, LIMK2, IP6K2, OR8J3, CD302, SBF1, ARPP21, NEU4, CDH18, NRXN2, PPP1R3F, KRTAP19-6, ANK3, CCDC80, CDKN2D, FZR1, SINHCAF, KCNQ2, PAQR6, FAM43A, NKD1, TEAD2, FZD6, CKMT1B, MPP3, CTNNBIP1, RASL11B, GEN1, C10orf62, MEGF8, REXO1, GOLGA6L22, ZBTB42, OTUD1, GALNT9, MTSS2, F2R, PCNX2, DCN, AP3B2, FCAMR, RAP1GAP2, IGLL1, PSG5, PDE7A, KCNJ12, SIRT6, GPR4, BOLL, GOLGA6L1, NAP1L4, CALD1, NDST3, MBP, SNRNP70, TTBK1, PDIA2, BCAS1, MARVELD2, ADD2, TACC1, RPS6KL1, CPB2, CSMD1, ANKS1B, NPTX1, SLC10A5, PPP1R16B, TRMU, SLC16A4, CAV2, MICAL2, KLC1, SLC35F3, ZAR1L, SYNE2, AKIRIN1, PDLIM1, GIMAP8, RRAGB, COL22A1, MT4, CDH10, BIN1, DIPK2B, AP1G2, UNC79, EPN1, ETV1, OGN, BRSK1, PRDM2, ROGDI, MOB3C, LAMA2, CRYBA4, TTC9B, MOBP, RACK1, PANX2, GAS7, PKD1, TJP2, AGAP3, AJUBA, OPLAH, ZC3H13, SFRP1, GLRA2, SHLD2, AGER, CAV1, LCE3B, GRM4, NT5DC2, CDC73, HDAC5, HTT, CEP112, KCNC3, MINAR1, KCNJ18, PI15, CELSR3, CDCA7L, NRN1, SYN1, FUT5, RAPGEF4, SEPTIN10, BCR, FSD1, FAM131B, FBXL16, SNX5, PAK6, HERC5, EID3, LOXL1, TMEM178A, TMEM151B, IGSF21, TEX101, ADAM11, ADCY1, CTNNA3, DIRAS2, PSG2, WDR7, NRXN3, UBALD1, ZNF266, PROK2, OR2W1, DIP2A, PXMP4, TNK2, ITPRID2, KAZN, FGF14, UBE2QL1

Column: Table_1.XLSX-Sheet1-Supplementary_table_1_Switch_genes_identified_from_dataset_GSE118553_stratified_by_sex
Caption: 89, and 122 switch genes from F-AD, F-asymAD, M-AD, and M-asymAD, respectively (Figure 2; **Supplementary Table S1**)  Click here for additional data file
Genes (107): MOB3C, AKT3, TUBB4A, GAS7, NHLRC2, KLC1, TUBA1C, OTUD1, RRAGB, ANKS1B, MAFG, WDR7, PDE7A, CA11, DIRAS2, SLC4A8, SYNGR1, PROK2, STMN2, AP1G1, ITGB4, F2R, UNC79, MYO5C, EID3, MOBP, KCNT1, CPB2, DSCAM, CPLX1, CKMT1B, KIAA0513, BCAS1, CBARP, RPS6KL1, PAQR6, NEK3, PDLIM1, HERC5, RIMS1, NRN1, MBP, CDC42EP4, TLE5, CTNNA3, CDKN2D, ARHGAP23, PDZD4, FGF14, TEAD2, GIMAP8, TMCO5A, GPR4, PKP4, ZNF266, OGN, PPP1R16B, PPP1R3F, KCNJ9, TNR, KIFC2, H2BC5, LCAT, ETV1, FZD6, KCNC1, ADCY1, MPZL2, CFAP53, FYN, ZC3H13, GABRB2, ADAM11, RPH3A, PRKCZ, ARPP21, RPGR, SHLD2, SYNE2, KRI1, CALD1, SEPTIN4, PDIA2, NRXN1, SLC16A4, RASGRF1, TTC9B, LAMA2, GPR158, TP53INP2, ROGDI, RELL1, STMN4, CRYBG2, GRK4, TMEM178A, CADPS2, KRTAP5-5, IP6K2, TMCC2, ELMO1, ASPHD1, GPRC5C, AMER3, ANK3, IPO8, HTT

Column: Table_1.XLSX-Sheet1-Unnamed_1
Caption: 89, and 122 switch genes from F-AD, F-asymAD, M-AD, and M-asymAD, respectively (Figure 2; **Supplementary Table S1**)  Click here for additional data file
Genes (182): JPH3, CPLX1, SNRNP70, COL9A1, CELSR3, TMEM151B, STMN4, KIF5A, ADCY1, ATOH8, CRYBA4, SYNGR1, FFAR2, FBXL16, AKT3, RAB3A, DIP2A, PDZD4, TEAD2, KIAA0513, RPL32, UNC79, TUBG2, LOXL1, PCNX2, TJP2, SLC6A7, FAM131B, TTBK1, LMTK3, TNFRSF21, AGER, MTSS2, FAM234B, KLC1, EPN1, STX1B, RASL11B, ABCC8, IRGQ, FCAMR, DIRAS2, MINAR1, ARPP21, OR2W1, SLC4A8, AGAP3, TSR2, COL22A1, AMER3, UBALD1, DIPK2B, ADAM11, NEU4, GOLGA6L1, ADGRL1, UNC5A, SPIDR, KIFC2, NKD1, STMN2, PRKCZ, TNFRSF25, ATOSA, FAM43A, C11orf86, OPLAH, CES4A, MAPK8IP3, CA11, GZMA, NRXN1, MYBBP1A, PDIA2, PSG5, GLRA2, KCNIP3, MEGF11, EVL, FGF14, IFI6, CRYBG2, TFPT, NCAPH, SOX3, CCDC80, KIF1A, CDYL2, NPTX1, PANX2, PAK6, MYO5C, GALNT9, KCNJ9, UBE2QL1, NRXN2, ANKS1B, RASGRF1, LCAT, FZR1, ULBP1, IQSEC3, GRM4, MYO1C, PRDM2, SLC35F3, IGLL1, IGSF21, ENO2, MRGPRE, KCNQ2, LIMK2, PGR, ELMO1, SIRT6, DEAF1, BMPER, PLA2R1, PPP1R3F, COMP, TMEM178A, SYN1, NRN1, PPP1R16B, CBARP, UNC13C, FSD1, GP1BB, DHRS2, SBF1, NUAK1, EFHD2, RPH3A, CELF4, TP53INP2, KRTAP5-5, ADD2, PPCDC, RAPGEF4, EEF1A2, ADAM19, CAMK2N2, MEGF8, ATP9B, MT4, TUBB4A, KRT17, AP3B2, TNK2, GAS7, RAP1GAP2, PI15, SLC10A5, SNX29, TEX9, SEPTIN5, AKIRIN1, ASPHD1, TRMU, AP1G2, BRSK1, SYNE2, SSBP3, SASS6, LCE3B, AIF1L, SLC22A13, PSG1, KCNT1, ADGRE3, CDKN2D, CLTB, ZNF521, GEN1, BUB1B-PAK6, CHD4, TLE5, ZDHHC22, CADPS2, TH, RHOT2, GPRC5C

Column: Table_1.XLSX-Sheet1-Unnamed_2
Caption: 89, and 122 switch genes from F-AD, F-asymAD, M-AD, and M-asymAD, respectively (Figure 2; **Supplementary Table S1**)  Click here for additional data file
Genes (82): MIS18A, MOBP, RIT2, PLCXD1, DSCAM, ASPHD1, STMN2, TMEM151B, MEGF8, NRXN3, TUBB4A, RPH3A, PTPRR, PCNX2, TMEM178A, CPLX1, GLRA2, AIF1L, COMP, PRKCZ, DCTN1, ZAR1L, DIRAS2, OR8J3, ARPP21, CNTN2, KIAA0513, PANX2, MPP3, NRXN1, RIMS1, AP1G2, ROGDI, PKP4, KCNJ18, PXMP4, STMN4, KLC1, ANKS1B, RASGRF1, GAS7, MEGF11, JPH4, KCNT1, CADPS2, TMEM145, NDST3, KCNJ9, ETV1, UNC79, BCAS1, CDH18, GPR158, HDAC5, GABRD, CNNM2, KAZN, SANBR, SYNGR1, GABRA1, CTNNBIP1, TLE5, SEC31B, TH, AKT3, ADGRE3, ELMO1, KCNC1, CAMKK2, GALNT9, ADAM11, GRM4, TP53INP2, TAGLN3, DAP3, KCNC3, IP6K2, SEPTIN4, MICAL2, FGF14, UBALD1, BOLL

Column: Table_1.XLSX-Sheet1-Unnamed_3
Caption: 89, and 122 switch genes from F-AD, F-asymAD, M-AD, and M-asymAD, respectively (Figure 2; **Supplementary Table S1**)  Click here for additional data file
Genes (95): STK32B, AKT3, NRXN1, GRK4, CAV1, CEP112, CDH10, SYNGR1, KLC1, KIAA0513, ACSM5, RHOT2, NT5DC2, PTPRC, SNRNP70, FAF1, RAPGEF4, PKD1, SEPTIN10, BIN1, UNC79, RCVRN, TMEM100, ITPRID2, CPLX1, PPCDC, SRGN, GARNL3, SFRP1, PLA1A, KAZN, CALD1, ADAM11, TNK2, OTUD1, PPP1R16B, CD302, SEC31B, CDC73, SINHCAF, FUT5, LEPR, DNAH11, SYNE2, CHD4, KRTAP19-6, NAP1L4, RELL1, GAS7, TNR, RPH3A, NRXN3, SANBR, AJUBA, CA11, TACC1, MYO5C, BMPER, GBP5, CADM2, DCN, AP1B1, LOC107987545, KATNA1, C10orf62, CDCA7L, ITPRIP, BCR, TLE5, CSMD1, ANKS1B, ADCY1, ZBTB42, TEX101, MSRB3, CTNNBIP1, MARVELD2, KCNIP1, PANX2, CAV2, FAM131B, FRZB, DIRAS2, PLA2R1, OR2A4, PRKCZ, FGF14, HTT, CPVL, APBA2, KRT17, ATP11C, DUSP1, ASPHD1, TMEM178A
